Paper: PMC1885801
Source: Rummagene, which extracts columns of genes from supplementary tables. Genes are given as human symbols even where the study used another organism, and not in the table's order.

Column: 1471-2202-8-34.nxml--Symbol
Caption: eight cDNA microarrays. Of the total number of 29760 cDNA clones on the array, **1**  Expression difference between pools of six narcoleptic dogs and six unaffected siblings, heterozygous for the canarc-1 mutation. Similarity scores (right-most column) between the human gene and the dog orthologue was retrieved from Ensembl v39 (June 2006) and aligned with BLAST (bl2seq)PENKTAC1PVALBCAMKK2AVPR1ASAV1ARIH2PCYT1BPOLD3RDH11SMBPN/A #FLJ38736HMGCRRNF14N/A *RPL23N/A †ATPAF2SOCS2MYO1BGAPVD1
Genes (18): ARIH2, ATPAF2, AVPR1A, CAMKK2, GAPVD1, HMGCR, MYO1B, PCYT1B, PENK, POLD3, PVALB, RDH11, RNF14, RPL23, SAV1, SOCS2, TAC1, TM9SF3
